Paper: PMC10747413
Gene lists read by software from the paper's tables and supplementary files (Rummagene). Names were converted to human gene symbols, whatever the organism studied; row order is not kept.

Column: JCMM-27-4021-s001.xlsx-tRF-1_16-chrM_Phe-GAA-Unnamed_1
Caption: explored by miRanda and TargetScan to predict 162 potential target genes of tRF‐16‐7X9PN5D (Table **S4**)  Table S4  Click here for additional data file
Genes (151): ABCB10 ABHD18 ABI1 ABRA ACAA2 ACP1 ADARB2 AKAP1 AP1S2 APLF ASCL4 BAZ2B BBS7 BORCS5 BRD1 BSPRY C1QTNF9B C1orf50 CABLES2 CACYBP CALR CATSPERB CCNI CENPK CKAP2 COG6 COL15A1 COQ2 CPEB2 CTNNA2 DCPH1 DMAC2L DMBT1 DNAJB6 DRGX DTHD1 ELMO1 EPB41L3 EPYC ERICH1 EVA1A FBXL22 FCRL1 FGF10 FRG2C FRMPD3 GADL1 GALNT3 GCM1 GIMAP2 GIMD1 GJA1 GPR137C GPR173 GPR176 GRM7 GTF3C6 HACD2 HERC1 HNF4G HSD11B1 HSD17B11 HSD17B13 IL6ST ITIH6 KLHL6 KRCC1 LIN54 LINS1 LNPK LONRF3 LXN LZIC M1AP MCAT MCM4 MED17 MKNK1 MKS1 MMP13 MOB3B MOSPD1 MPRIP MREG MRPL50 MTARC2 MUCL1 MYNN NR3C2 OLAH OPN1SW ORC4 PCLAF POLI POLR1F POLR3H POT1 PRRC1 PRRG1 PTPN22 PTPRB RABGGTB RABL2B RAG1 RASSF9 RBIS RBMS1 RGS10 RNF19A RPRD1A RSRC1 SCML2 SLC1A1 SLC35D1 SLITRK3 SLITRK4 SNX4 SP140L SPAST SPCS3 SPDYA SREK1IP1 STK32A TACC1 TASOR2 TBC1D12 TCN1 TIMM9 TM4SF4 TMED5 TMEM260 TMEM87A TMPRSS11D TOR1AIP1 TRNT1 TRPC6 TSNAX UFSP2 UGT2B11 URB2 XRCC4 YAP1 ZNF268 ZNF300 ZNF333 ZNF354C ZNF471 ZNF713 ZNF782 ZNG1A ZNG1B

Column: JCMM-27-4021-s001.xlsx-MAPK_Pathway-Target_genes_for_MAPK_pathway
Caption: explored by miRanda and TargetScan to predict 162 potential target genes of tRF‐16‐7X9PN5D (Table **S4**)  Table S4  Click here for additional data file
Genes (65): AKT3 ANGPT1 ANGPT2 ARRB1 ARRB2 ATF2 CACNA1H CACNA2D1 CACNB2 CACNG1 CACNG4 CACNG8 CASP3 CRKL CSF1 DUSP4 DUSP6 EFNA1 EFNA5 EGFR ERBB3 FASLG FGF10 FGF19 FGF2 FGF20 FGFR1 FLT1 GADD45A GADD45G HSPA2 HSPA6 IRAK1 KIT KITLG KRAS LAMTOR3 MAP2K1 MAP2K4 MAP3K13 MAP3K4 MAP3K7 MAPK10 MECOM MEF2C MKNK1 NTRK2 PDGFB PDGFC PLA2G4E PPM1B PPP3CA PRKACA PRKACG RAP1A RASA2 RASGRP1 RPS6KA4 SOS1 STK4 STMN1 TAB1 TGFB2 TGFBR1 VEGFB
